Paper: PMC9185142 (part 1 of 2)
Source: Rummagene, which extracts columns of genes from supplementary tables. Genes are given as human symbols even where the study used another organism, and not in the table's order.

Column: Supplementary_Data9.xlsx-Annotation-MyList
Caption: fiber organization and supramolecular fiber organization were indicated to be significantly enriched (Fig. S2C-F; **Table SVIII**)  Supporting Data
Genes (33): ADAMTS9, ALS2CL, ARHGEF3, ATXN7, CACNA2D2, CADPS, CCR1, CCRL2, CDC25A, CEP15, CISH, CLEC3B, CMTM8, FAM107A, FANCD2, FGD5, FRMD4B, FYCO1, GNAI2, GPD1L, GPX1, GRM2, PLCD1, PPARG, PPM1M, PRICKLE2, PRKCD, PTPRG, RBMS3, RFTN1, SH3BP5, VGLL3, VIPR1

Column: Supplementary_Data4.xlsx-chr3gene_short-Unnamed_4
Caption: The 505 chr3 genes (**Table SIII**)  Supporting Data
Genes (488): ABHD14A, ABHD14A-ACY1, ABHD14B, ABHD5, ABHD6, ACAA1, ACKR2, ACOX2, ACTR8, ACVR2B, ACY1, ADAMTS9, ALAS1, ALS2CL, AMIGO3, AMT, ANKRD28, ANO10, APEH, APPL1, ARF4, ARHGEF3, ARIH2, ARL6IP5, ARL8B, ARPC4, ARPC4-TTLL3, ARPP21, ASB14, ATG7, ATP2B2, ATRIP, ATXN7, AZI2, BAP1, BHLHE40, BRK1, BRPF1, BSN, BTD, C3orf18, C3orf38, C3orf49, C3orf62, CACNA1D, CACNA2D2, CACNA2D3, CADM2, CADPS, CAMK1, CAMKV, CAMP, CAND2, CAPN7, CAV3, CCDC12, CCDC13, CCDC174, CCDC51, CCDC66, CCDC71, CCK, CCR1, CCR2, CCR3, CCR4, CCR5, CCR8, CCR9, CCRL2, CDC25A, CDCP1, CDHR4, CELSR3, CEP15, CFAP20DC, CGGBP1, CHCHD4, CHDH, CHL1, CHMP2B, CIDEC, CIMIP7, CISH, CLASP2, CLEC3B, CMC1, CMTM6, CMTM7, CMTM8, CNOT10, CNTN3, CNTN4, CNTN6, COL7A1, COLQ, CPNE9, CRBN, CRELD1, CRIPTO, CRTAP, CSNK2A2IP, CSPG5, CSRNP1, CTDSPL, CTNNB1, CX3CR1, CXCR6, CYB561D2, CYP8B1, DAG1, DALRD3, DAZL, DCAF1, DCLK3, DCP1A, DENND6A, DHX30, DLEC1, DNAH1, DNAH12, DNASE1L3, DOCK3, DPH3, DUSP7, DYNC1LI1, EAF1, EBLN2, EDEM1, EFHB, EIF1B, EIF4E3, ELP6, EMC3, ENTPD3, EOGT, EOMES, EPHA3, EPM2AIP1, ERC2, EXOG, EXOSC7, FAM107A, FAM194C, FAM240A, FAM3D, FANCD2, FANCD2OS, FBLN2, FBXL2, FBXW12, FEZF2, FGD5, FHIT, FLNB, FOXP1, FRG2C, FRMD4B, FYCO1, GADL1, GALNT15, GASK1A, GBE1, GHRL, GLB1, GLT8D1, GLYCTK, GMPPB, GNAI2, GNAT1, GNL3, GOLGA4, GORASP1, GPD1L, GPR27, GPR62, GPX1, GRIP2, GRM2, GRM7, GXYLT2, HACL1, HDAC11, HEMK1, HESX1, HHATL, HIGD1A, HRH1, HTD2, HTR1F, HYAL1, HYAL2, HYAL3, IFRD2, IHO1, IL17RB, IL17RC, IL17RD, IL17RE, IL5RA, IMPDH2, INKA1, IP6K1, IP6K2, IQCF1, IQCF2, IQCF3, IQCF5, IQCF6, IQSEC1, IRAK2, ITGA9, ITIH1, ITIH3, ITIH4, ITPR1, JAGN1, KAT2B, KBTBD8, KCNH8, KCTD6, KIAA1143, KIF15, KIF9, KLHDC8B, KLHL18, KLHL40, KRABD1, LAMB2, LARS2, LHFPL4, LIMD1, LMCD1, LMOD3, LRIG1, LRRC2, LRRC3B, LRRFIP2, LRRN1, LRTM1, LSM3, LSMEM2, LTF, LYZL4, LZTFL1, MAGI1, MANF, MAP4, MAPKAPK3, MDFIC2, METTL6, MITF, MKRN2, MKRN2OS, MLH1, MOBP, MON1A, MRPS25, MST1, MST1R, MTMR14, MUSTN1, MYD88, MYL3, MYRIP, NAA80, NBEAL2, NCKIPSD, NDUFAF3, NEK10, NEK4, NGLY1, NICN1, NISCH, NKIRAS1, NKTR, NME6, NPRL2, NR1D2, NR2C2, NT5DC2, NUP210, OGG1, OSBPL10, OXNAD1, OXSM, OXSR1, OXTR, P4HTM, PARP3, PBRM1, PCBP4, PDCD6IP, PDE12, PDHB, PDZRN3, PFKFB4, PHF7, PLCD1, PLCL2, PLXNB1, POC1A, POMGNT2, POU1F1, PP2D1, PPARG, PPM1M, PPP4R2, PRICKLE2, PRKAR2A, PRKCD, PROK2, PRRT3, PRSS50, PSMD6, PTH1R, PTPN23, PTPRG, PXK, QARS1, QRICH1, RAB5A, RAD18, RAD54L2, RAF1, RARB, RASSF1, RBM15B, RBM5, RBM6, RBMS3, RBSN, RFT1, RFTN1, RHOA, RNF123, ROBO1, ROBO2, RPL14, RPL15, RPL29, RPL32, RPP14, RPSA, RPUSD3, RRP9, RTP3, RYBP, SACM1L, SATB1, SCAP, SCN10A, SCN11A, SCN5A, SEC13, SEC22C, SELENOK, SEMA3B, SEMA3F, SEMA3G, SETD2, SETD5, SETMAR, SFMBT1, SGO1, SH3BP5, SHISA5, SHQ1, SLC22A13, SLC22A14, SLC25A20, SLC25A26, SLC25A38, SLC26A6, SLC38A3, SLC4A7, SLC6A1, SLC6A11, SLC6A20, SLC6A6, SLMAP, SMARCC1, SNRK, SNTN, SPATA12, SPCS1, SPINK8, SRGAP3, SS18L2, SSUH2, STAB1, STAC, STIMATE, STIMATE-MUSTN1, STT3B, SUCLG2, SUMF1, SUSD5, SYN2, SYNPR, TADA3, TAFA1, TAFA4, TAMM41, TASOR, TATDN2, TBC1D5, TCAIM, TCTA, TEX264, TGFBR2, TGM4, THOC7, THRB, THUMPD3, TIMP4, TKT, TLR9, TMA7, TMEM115, TMEM158, TMEM40, TMEM42, TMEM43, TMEM89, TMF1, TMIE, TMPPE, TNNC1, TOP2B, TOPAZ1, TRAIP, TRAK1, TRANK1, TREX1, TRIM71, TRNT1, TSEN2, TTC21A, TTLL3, TUSC2, TWF2, UBA3, UBA7, UBE2E1, UBE2E2, UBP1, UCN2, ULK4, UQCC5, UQCRC1, USP19, USP4, VGLL3, VGLL4, VHL, VILL, VIPR1, WDR48, WDR6, WDR82, WNT5A, WNT7A, XCR1, XIRP1, XPC, XYLB, ZBTB47, ZCWPW2, ZDHHC3, ZKSCAN7, ZMYND10, ZNF197, ZNF35, ZNF385D, ZNF445, ZNF501, ZNF502, ZNF589, ZNF619, ZNF620, ZNF621, ZNF654, ZNF660, ZNF662, ZNF717, ZNF852, ZNF860

Column: Supplementary_Data8.xlsx-Sheet1-Table_SVII_33_of_the_505_chromosome_3p_genes_belonged_to_the_over-lapping_genes_of_differential_expression
Caption: co-DEGs, of which, 5 were upregulated and 28 were downregulated (Fig. S2A and B; **Table SVII**)  Supporting Data
Genes (6): CADPS, CDC25A, CEP15, FANCD2, GRM2, UPP1

Column: Supplementary_Data8.xlsx-Sheet1-Unnamed_1
Caption: co-DEGs, of which, 5 were upregulated and 28 were downregulated (Fig. S2A and B; **Table SVII**)  Supporting Data
Genes (28): ADAMTS9, ALS2CL, ARHGEF3, ATXN7, CACNA2D2, CCR1, CCRL2, CISH, CLEC3B, CMTM8, FAM107A, FGD5, FRMD4B, FYCO1, GNAI2, GPD1L, GPX1, PLCD1, PPARG, PPM1M, PRICKLE2, PRKCD, PTPRG, RBMS3, RFTN1, SH3BP5, VGLL3, VIPR1

Column: Supplementary_Data5.xlsx-GSE40275_diffSig-Table_SIV_A_total_of_2189_differential_expression_genes_identified_from_the_GSE40275_dataset
Caption: samples were identified, of which 1,115 were upregulated and 1,074 were downregulated (Fig. 1A; **Table SIV**)  Supporting Data
Genes (2033): A2M, AACS, AASS, ABCA3, ABCA5, ABCA6, ABCA8, ABCB7, ABCC3, ABCC4, ABCC6, ABCC9, ABHD10, ABI3, ABI3BP, ABLIM1, ABLIM3, ABTB3, ACADL, ACADM, ACAP1, ACAT2, ACBD6, ACBD7, ACE, ACOT9, ACOXL, ACP5, ACSL1, ACSL4, ACSL5, ACSS1, ACSS2, ACTA2, ACTG2, ACTL6A, ACTL6B, ACTN1, ACTR6, ACVR2B, ACVRL1, ACYP1, ADA2, ADAM22, ADAM9, ADAMDEC1, ADAMTS1, ADAMTS18, ADAMTS4, ADAMTS8, ADAMTS9, ADAMTSL3, ADAMTSL4, ADARB1, ADCY1, ADCY4, ADCY7, ADCY9, ADCYAP1, ADD2, ADGRA2, ADGRA3, ADGRD1, ADGRF5, ADGRG6, ADGRV1, ADH1A, ADH1B, ADH1C, ADIRF, ADM, ADNP, ADPRH, ADRA1A, ADRB1, ADRB2, ADTRP, AEBP1, AFAP1L1, AGBL1, AGBL4, AGER, AGK, AGPAT5, AGR3, AGRN, AGTR1, AGTR2, AHI1, AHNAK, AHR, AIF1, AK1, AK4, AK9, AKAP12, AKAP13, AKNA, AKR1C1, AKR1C3, ALAS1, ALDH1A1, ALDH1A2, ALDH2, ALDH3B1, ALDH7A1, ALG6, ALG8, ALMS1, ALOX15, ALOX15B, ALOX5, ALOX5AP, ALPL, ALS2CL, AMIGO2, AMN1, AMOT, AMOTL2, AMPH, ANAPC10, ANG, ANGPT1, ANGPTL1, ANKRD1, ANKRD26, ANKRD29, ANKRD44, ANLN, ANP32E, ANPEP, ANXA1, ANXA11, ANXA2, ANXA3, ANXA4, ANXA8, AOAH, AOC3, AOX1, AP3B2, AP3M2, APBB1IP, APEX1, APLN, APLP1, APLP2, APOBR, APOC1, APOC2, APOD, APOE, APOL1, APOL3, APOL6, APOO, AQP1, AQP3, AQP4, AQP9, ARAP1, ARAP2, ARAP3, ARG2, ARHGAP11A, ARHGAP15, ARHGAP18, ARHGAP23, ARHGAP24, ARHGAP25, ARHGAP26, ARHGAP27, ARHGAP29, ARHGAP30, ARHGAP31, ARHGAP45, ARHGAP6, ARHGDIB, ARHGEF1, ARHGEF10, ARHGEF15, ARHGEF17, ARHGEF3, ARHGEF6, ARID5A, ARID5B, ARL6IP1, ARL6IP5, ARL6IP6, ARMC1, ARPC1B, ARRB1, ARRB2, ARRDC2, ARRDC4, ARSA, ARSI, ARSJ, AS3MT, ASAH1, ASCL1, ASF1A, ASF1B, ASNS, ASPA, ASPM, ASRGL1, ASXL3, ATAD2, ATAD5, ATAT1, ATCAY, ATF3, ATIC, ATOH8, ATP10A, ATP11A, ATP11C, ATP13A4, ATP1A3, ATP2B4, ATP2C2, ATP5MJ, ATP6V1D, ATP8A2, ATR, ATRNL1, ATXN1, ATXN7, AURKA, AURKB, AVPI1, AXL, AZIN1, B3GALT5, B3GNT7, B4GALT1, B4GALT6, BAALC, BAG3, BARD1, BBS10, BCAM, BCAT1, BCL3, BCL6, BCL6B, BCL9L, BEND5, BMAL2, BORA, BPIFB1, BRCA1, BRCA2, BRCC3, BRD8, BRI3, BRIP1, BRIX1, BRMS1L, BST1, BST2, BTBD3, BTF3L4, BTG2, BTK, BTN3A3, BTNL9, BUB1, BUB1B, BUB3, BYSL, BZW2, C10orf88, C11orf71, C12orf56, C14orf93, C17orf75, C18orf54, C19orf33, C1QA, C1QB, C1QC, C1QTNF7, C1R, C1RL, C1S, C1orf115, C1orf116, C1orf162, C1orf198, C2, C2orf15, C3, C3AR1, C4B, C4BPA, C5AR1, C5orf34, C7, C8orf34, CA2, CA4, CA8, CAB39L, CACNA1A, CACNA1D, CACNA2D1, CACNA2D2, CADM2, CADPS, CALB1, CALCOCO2, CALCRL, CALHM2, CAMK1D, CAMK2B, CAND1, CAPG, CAPN13, CAPN2, CAPN3, CAPS, CARD6, CASD1, CASK, CASKIN2, CASP1, CASP10, CASP4, CASP6, CASP8AP2, CASQ2, CASS4, CAST, CAT, CAV1, CAV2, CAVIN1, CAVIN3, CBFA2T2, CBLN1, CBX1, CBX3, CBX5, CBX7, CCBE1, CCDC112, CCDC126, CCDC14, CCDC17, CCDC34, CCDC68, CCDC69, CCDC77, CCDC80, CCDC90B, CCL13, CCL14, CCL15, CCL18, CCL2, CCL21, CCL3, CCL5, CCN5, CCNA1, CCNA2, CCNB1, CCNB1IP1, CCNB2, CCND1, CCND2, CCND3, CCNE1, CCNE2, CCNF, CCR1, CCRL2, CCT2, CCT3, CCT4, CCT5, CCT6A, CCT7, CCT8, CD109, CD14, CD151, CD163, CD1C, CD1E, CD2, CD226, CD24, CD274, CD300C, CD300E, CD300LF, CD302, CD33, CD34, CD36, CD37, CD38, CD3E, CD3G, CD4, CD44, CD48, CD52, CD53, CD55, CD58, CD59, CD5L, CD68, CD69, CD74, CD81, CD82, CD83, CD84, CD86, CD9, CD93, CD96, CDC20, CDC25A, CDC25C, CDC42EP1, CDC45, CDC5L, CDC6, CDC7, CDCA2, CDCA3, CDCA4, CDCA5, CDCA7, CDCA7L, CDCA8, CDH11, CDH13, CDH2, CDH5, CDH8, CDIN1, CDK19, CDK2, CDK4, CDK6, CDK8, CDKAL1, CDKL1, CDKN2A, CDKN2C, CDKN3, CDO1, CEACAM6, CEBPA, CEBPB, CEBPD, CEBPG, CELSR1, CENPA, CENPE, CENPF, CENPH, CENPI, CENPK, CENPL, CENPM, CENPN, CENPO, CENPV, CENPW, CEP128, CEP15, CEP152, CEP170, CEP192, CEP20, CEP250, CEP43, CEP55, CEP57, CEP57L1, CEP76, CEP78, CEP85, CEP89, CEP95, CERKL, CES1, CETN3, CFAP298, CFB, CFD, CFH, CFHR1, CFI, CFLAR, CFP, CFTR, CGN, CGNL1, CH25H, CHAF1A, CHAF1B, CHD1L, CHD6, CHD7, CHEK1, CHGA, CHGB, CHI3L2, CHIA, CHIT1, CHML, CHN2, CHRDL1, CHRNA3, CHRNA5, CHRNB2, CHST11, CHST15, CIART, CIB1, CIITA, CIMIP1, CISD1, CISH, CIT, CITED1, CITED2, CKAP2, CKAP2L, CKAP5, CKS1B, CKS2, CLDN18, CLDN5, CLDN7, CLEC12A, CLEC14A, CLEC1A, CLEC3B, CLEC4E, CLEC7A, CLGN, CLIC2, CLIC3, CLIC5, CLIP4, CLSPN, CLSTN2, CLTB, CLTCL1, CLU, CLVS2, CMC2, CMKLR1, CMSS1, CMTM3, CMTM7, CMTM8, CNIH2, CNKSR2, CNKSR3, CNN1, CNN2, CNOT7, CNTLN, COA7, COX16, CPAP, CPQ, CSGALNACT1, CSRNP1, CSRNP3, CSTF2T, CSTF3, CXCL17, CYRIA, CYTH4, CYTIP, DCAF16, DCTPP1, DEPP1, DMAC2L, DNAAF2, DNAH14, DROSHA, EDRF1, EFCC1, EMC9, ENTREP1, EOGT, ERAP1, ERI2, ESYT3, ETAA1, ETS1, ETS2, ETV1, ETV5, EVA1C, EVI2B, EXO1, EXO5, EXOC5, EXOC6B, EXOSC2, EXOSC3, EXOSC5, EXOSC8, EXOSC9, EXTL2, EYA1, EYA2, EZH2, F11, F13A1, F2RL3, F3, F8, FAAH2, FABP3, FABP4, FABP7, FADS1, FADS2, FAF1, FAM107A, FAM111B, FAM114A1, FAM162B, FAM20A, FAM216B, FAM221A, FAM24B, FAM76B, FAM78A, FANCA, FANCB, FANCC, FANCD2, FANCF, FANCG, FANCL, FANCM, FARSB, FAS, FASN, FASTKD1, FAT4, FAXC, FAXDC2, FBL, FBLN1, FBLN5, FBN1, FBP1, FBXO16, FBXO32, FBXO43, FBXO45, FBXO5, FCER1G, FCGR2A, FCGR3A, FCGRT, FCN1, FCN3, FEN1, FERMT3, FEZ1, FFAR4, FGA, FGD2, FGD4, FGD5, FGF14, FGF2, FGF7, FGF9, FGFR2, FGFR4, FGG, FGL2, FGR, FH, FHL1, FHL5, FHOD1, FIGNL1, FILIP1, FILIP1L, FIRRM, FKBP3, FKBP4, FKBP5, FLI1, FLII, FLNA, FLRT3, FLT1, FLT4, FLVCR1, FLVCR2, FMN2, FMNL1, FMO2, FMO3, FMO5, FNBP1L, FNDC3B, FOLR1, FOLR2, FOS, FOSB, FOSL2, FOXF1, FOXG1, FOXM1, FOXO1, FPR1, FPR2, FPR3, FRMD4B, FRMD5, FSD1, FSD1L, FSTL3, FTL, FUBP1, FURIN, FUS, FUT8, FXR1, FXYD1, FXYD3, FXYD5, FYB1, FYCO1, FZD3, FZD4, FZD5, G0S2, GAA, GAB1, GAB3, GABARAPL1, GABPB2, GABRB3, GABRE, GABRQ, GAD2, GADD45B, GALNT10, GALNT13, GALNT18, GALNT5, GANC, GART, GAS2, GAS2L3, GAS6, GAS7, GATA2, GATA6, GBP1, GBP2, GBP3, GBP4, GCFC2, GCNT4, GDAP1, GDF10, GDI1, GEMIN6, GET1, GFM2, GFPT2, GGCT, GGH, GGT1, GGT5, GGTA1, GGTLC1, GIMAP1, GIMAP4, GIMAP5, GIMAP6, GIMAP7, GIMAP8, GINS1, GINS2, GINS3, GINS4, GIPC1, GJA5, GJC1, GK, GKAP1, GKN2, GLDN, GLI3, GLIPR1, GLIPR2, GLMN, GLRX, GM2A, GMFG, GMNN, GMPS, GNA14, GNA15, GNAI2, GNAI3, GNAO1, GNG11, GNG12, GNG3, GNG4, GNL3, GNLY, GNPAT, GNPNAT1, GOLM1, GPA33, GPC3, GPC4, GPC5, GPD1, GPD1L, GPHRA, GPM6A, GPNMB, GPR137C, GPR146, GPR157, GPR158, GPR180, GPR19, GPR4, GPR63, GPRASP2, GPRC5A, GPRC5B, GPRIN3, GPSM2, GPT2, GPX1, GPX2, GPX3, GRAMD2A, GRAP2, GREM1, GRIA1, GRIA2, GRIK2, GRIK3, GRINA, GRIP1, GRK3, GRK5, GRM2, GRM8, GRN, GRP, GSKIP, GSN, GSTK1, GSTM1, GSTM2, GSTM5, GTF2A1, GTF2A2, GTF2H5, GTF3C3, GTPBP10, GTPBP8, GTSE1, GUCY1A1, GUCY1A2, GUCY1B1, GULP1, GYG1, GYPC, H1-2, H1-3, H1-4, H1-5, H2AC11, H2AC12, H2AC15, H2AC16, H2AC17, H2AC20, H2AC21, H2AC25, H2AC4, H2AC6, H2AC7, H2AC8, H2AZ1, H2AZ2, H2BC11, H2BC13, H2BC14, H2BC15, H2BC18, H2BC21, H2BC3, H2BC5, H2BC9, H3C1, H3C10, H3C11, H3C12, H3C2, H3C3, H3C4, H3C6, H3C7, H3C8, H4C1, H4C13, H4C2, H4C3, H4C4, H4C5, H4C8, H4C9, H6PD, HACD1, HACD3, HACD4, HACE1, HAS2, HAT1, HAUS1, HAUS6, HAUS8, HAVCR2, HBB, HBEGF, HBS1L, HCAR2, HCAR3, HCK, HCLS1, HCN3, HCST, HDAC2, HDAC7, HDC, HDGFL3, HEATR1, HEBP1, HECW2, HEG1, HELLS, HENMT1, HEPH, HES6, HEYL, HFE, HFM1, HGF, HHIP, HIF3A, HIGD1B, HILPDA, HINT1, HIPK3, HIVEP2, HK3, HLA-A, HLA-B, HLA-C, HLA-DMA, HLA-DMB, HLA-DOA, HLA-DPA1, HLA-DPB1, HLA-DQA1, HLA-DQB1, HLA-DQB2, HLA-DRA, HLA-DRB1, HLA-DRB3, HLA-DRB4, HLA-DRB5, HLA-E, HLA-F, HLF, HLTF, HMCN1, HMGB2, HMGB3, HMGN2, HMMR, HMOX1, HNRNPA3, HNRNPH3, HNRNPR, HOOK1, HOXA5, HOXD10, HP, HPCAL1, HPF1, HPGD, HPR, HPRT1, HRH2, HSBP1, HSD17B6, HSDL1, HSF2, HSP90AA1, HSPA12B, HSPA14, IFFO1, IFT22, IFT25, IPO5, JADE2, JADE3, JAML, JPT1, KANK2, KAT2B, KDM1A, KNL1, KNSTRN, LGSN, LPCAT1, LPCAT2, LRIF1, LRMDA, LRRN4, LURAP1L, LYVE1, MACROH2A2, MAPDA, MCEMP1, MCUB, MEAF6, MECOM, MED15, MGME1, MIDEAS, MIS18A, MIS18BP1, MIX23, MMS22L, MOB4, MORN4, MPLKIP, MPZL2, MRAP2, MS4A14, MTNAP1, MTPAP, MTURN, MYOF, MYRF, NAA25, NABP1, NAE1, NAMPT, NCEH1, NDNF, NDUFAF4, NDUFAF5, NDUFAF6, NECTIN2, NECTIN3, NHERF2, NIBAN1, NIBAN2, NOPCHAP1, NPR3, NREP, NSD2, NSD3, NSG2, NT5E, NTAQ1, NTN4, NTRK2, NUBPL, NUCB1, NUCKS1, NUDCD1, NUDCD2, NUDT11, NUDT21, NUF2, NUP107, NUP133, NUP155, NUP205, NUP35, NUP37, NUP42, NUP43, NUP54, NUP62CL, NUP88, NUPR1, NUSAP1, NVL, NXF3, OARD1, OAS2, OASL, OBI1, OCIAD2, OCLN, OCRL, ODC1, OGFR, OGN, OIP5, OLA1, OLFML1, OLFML2A, OLFML3, OLR1, ONECUT2, OR1D4, OR1D5, OR5P3, ORC1, ORC3, ORC4, ORC5, ORC6, OSCAR, OSGEPL1, OSMR, OSR1, OSTF1, OVCH2, OXCT1, P2RX1, P2RX7, P2RY1, P2RY13, P2RY8, P4HA2, PABIR2, PAFAH1B3, PAG1, PAICS, PAK1IP1, PAK3, PALB2, PALM2AKAP2, PALMD, PAPOLA, PAPSS2, PAQR3, PAQR5, PARD3B, PARP1, PARP14, PARP2, PARP4, PARP8, PARPBP, PARVA, PARVB, PARVG, PAXBP1, PAXIP1, PBK, PCBP3, PCDH1, PCDH12, PCDH17, PCDHB10, PCDHB11, PCDHB12, PCDHB13, PCDHB14, PCDHB2, PCDHB3, PCDHB5, PCDHB6, PCDHB9, PCDHGA5, PCDHGC3, PCID2, PCLO, PCMTD2, PCNA, PCNX2, PCNX4, PCOLCE, PCOLCE2, PCP4, PCSK1, PCSK2, PCSK5, PDCD1LG2, PDE3A, PDE4A, PDE4D, PDGFA, PDGFB, PDGFRA, PDGFRB, PDIK1L, PDK1, PDK4, PDLIM1, PDLIM2, PDLIM3, PDLIM5, PDPN, PDXK, PDZD2, PDZK1IP1, PEAR1, PEBP4, PECAM1, PEG10, PER1, PEX5L, PFDN4, PFKFB3, PFN2, PGAP1, PGBD1, PGBD5, PGC, PGCKA1, PGGHG, PGM2L1, PGM5, PHACTR1, PHACTR2, PHF14, PHF6, PHGDH, PHKA1, PHLDA3, PHLDB1, PHLDB2, PHOSPHO2, PHTF1, PHTF2, PHYHIPL, PI16, PIAS2, PID1, PIEZO1, PIEZO2, PIGR, PIGU, PIGW, PIGX, PIK3AP1, PIK3CG, PIK3R1, PILRA, PIMREG, PIN4, PIP4K2A, PIP5K1B, PJA1, PKIB, PKNOX2, PKP2, PLA1A, PLA2G10, PLA2G1B, PLA2G2A, PLA2G4F, PLA2R1, PLAAT3, PLAAT4, PLAC8, PLAC9, PLAGL1, PLAT, PLAUR, PLCB2, PLCD1, PLCE1, PLCG2, PLD1, PLEC, PLEK, PLEKHA2, PLEKHF1, PLEKHG1, PLEKHM1, PLEKHO2, PLK1, PLK2, PLK3, PLK4, PLLP, PLPP3, PLS3, PLSCR4, PLTP, PLXDC2, PLXNA2, PLXNB2, PLXND1, PM20D2, PMAIP1, PML, PMM1, PMP22, PMPCB, PMS1, PMS2, PNPT1, PODN, PODXL, POLA1, POLA2, POLB, POLD3, POLD4, POLE, POLE2, POLG2, POLQ, POLR2L, POLR3F, POLR3K, PON2, PON3, POPDC1, POPDC3, POR, POSTN, POT1, PPARG, PPARGC1A, PPAT, PPBP, PPDPF, PPFIBP1, PPIC, PPID, PPIL1, PPL, PPM1E, PPM1F, PPM1M, PPME1, PPP1R14A, PPP1R15A, PPP1R17, PPP1R9A, PPP2R5B, PPP4R3A, PRAM1, PRAME, PRC1, PRDM1, PRDX5, PRELID3B, PRELP, PREX1, PRF1, PRG4, PRICKLE1, PRICKLE2, PRIM1, PRIM2, PRKACB, PRKCD, PRKCE, PRKCH, PRKCQ, PRKCZ, PRKDC, PRKG1, PRMT3, PRMT6, PRNP, PRODH, PROK2, PROM1, PROS1, PROSER2, PROX1, PRPF39, PRPF4, PRPS1, PRR11, PRRG1, PRSS23, PRSS8, PRTFDC1, PRUNE2, PRX, PRXL2A, PSAT1, PSD4, PSIP1, PSMA2, PSMA3, PSMA4, PSMB9, PSMC3IP, PSMD10, PSMD14, PSPH, PSTPIP2, PTAFR, PTBP2, PTCD3, PTGDR, PTGDS, PTGER2, PTGER4, PTGES3, PTGIR, PTGIS, PTGS1, PTGS2, PTH1R, PTK2B, PTMA, PTPN13, PTPN14, PTPN21, PTPN6, PTPRB, PTPRC, PTPRCAP, PTPRE, PTPRG, PTPRM, PTS, PTTG1, PUM2, PUS3, PUS7, PUS7L, PXDC1, PXMP2, PXN, PYCARD, PYGL, QKI, QPCT, QSOX1, QSOX2, RAB11FIP1, RAB20, RAB25, RAB27A, RAB27B, RAB31, RAB39B, RAB3B, RAB3C, RAB3IP, RAB8B, RAB9B, RABGGTB, RAC2, RACGAP1, RAD1, RAD17, RAD18, RAD21, RAD51, RAD51AP1, RAD51B, RAD51C, RAD54B, RAD54L, RAE1, RAI2, RALGPS2, RAMAC, RAMP2, RAMP3, RAN, RANBP3L, RANBP6, RANBP9, RAP2B, RAPGEF1, RAPGEF5, RARA, RARRES2, RASGRF1, RASGRP2, RASIP1, RASL11A, RASL12, RASSF2, RASSF5, RASSF6, RASSF8, RASSF9, RBBP4, RBBP7, RBBP8, RBFOX1, RBIS, RBL1, RBM11, RBM12B, RBM34, RBM41, RBM4B, RBM8A, RBMS1, RBMS2, RBMS3, RBMX2, RBP1, RBP4, RBPMS, RCC2, RCN2, RCSD1, RDM1, RECK, REEP1, REL, RELN, RENBP, REPS1, RERG, REST, RETSAT, RFC2, RFC3, RFC4, RFC5, RFLNB, RFTN1, RFWD3, RGCC, RGS17, RGS2, RGS4, RGS5, RGS7, RHBDF1, RHBDF2, RHBDL3, RHEB, RHNO1, RHOB, RHOBTB2, RHOC, RHOF, RHOG, RHOJ, RHOU, RIBC2, RIC8B, RIF1, RILP, RIMBP2, RIMS2, RIN2, RIN3, RIOK1, RIPK3, RIPOR1, RIPOR2, RMDN3, RMI1, RMND1, RMND5A, RNASE1, RNASE4, RNASEH2A, RND1, RND3, RNF122, RNF125, RNF128, RNF138, RNF149, RNF182, RNF2, RNF213, RPAP2, RPRD1A, RTKN2, RTL5, RTRAF, RUBCNL, SACK1D, SAMD15, SCIMP, SDHAF3, SDR16C5, SEPTIN3, SEPTIN4, SH2D1A, SH2D3C, SH2D4A, SH3BGRL, SH3BGRL3, SH3BP5, SH3D19, SH3GL2, SH3KBP1, SH3RF1, SH3RF2, SHANK3, SHC3, SHCBP1, SHE, SHMT2, SHROOM4, SIAE, SIDT2, SIGLEC1, SIGLEC9, SIKE1, SINHCAF, SIPA1, SIRPA, SIRPB1, SIRPB2, SIX1, SKA1, SKA2, SKA3, SKI, SKP2, SLA, SLAMF8, SLC11A1, SLC12A4, SLC15A2, SLC15A3, SLC16A1, SLC16A3, SLC16A4, SLC16A5, SLC17A6, SLC17A8, SLC18A2, SLC19A1, SLC19A3, SLC1A1, SLC1A4, SLC22A3, SLC25A13, SLC25A14, SLC25A15, SLC25A25, SLC25A33, SLC25A37, SLC25A40, SLC26A5, SLC27A3, SLC2A1, SLC2A10, SLC2A14, SLC2A3, SLC31A2, SLC34A2, SLC36A4, SLC37A2, SLC38A1, SLC38A5, SLC39A13, SLC39A6, SLC39A8, SLC40A1, SLC43A2, SLC43A3, SLC44A2, SLC44A4, SLC44A5, SLC4A4, SLC4A8, SLC5A12, SLC5A3, SLC5A4, SLC5A8, SLC5A9, SLC6A14, SLC6A4, SLC6A6, SLC7A11, SLC7A14, SLC7A2, SLC7A7, SLC7A8, SLC9A1, SLCO2A1, SLCO2B1, SLCO5A1, SLF1, SLFN13, SLFN5, SLIRP, SLIT1, SLIT2, SLIT3, SLITRK6, SLPI, SLX4IP, SMAD3, SMAD6, SMAD7, SMAD9, SMAP2, SMARCA1, SMARCA2, SMARCAD1, SMARCC1, SMARCE1, SMC1A, SMC2, SMC3, SMC4, SMC6, SMIM8, SMPD3, SMS, SMYD3, SNAI2, SNAP25, SNAP91, SNCAIP, SNED1, SNRK, SNRNP40, SNRNP48, SNRPA, SNX33, SPDL1, SPICE1, SRSF10, SSRP1, STRIP2, SUCO, SUN2, SVBP, TAMALIN, TBC1D31, TBC1D32, TCIM, TEFM, TENT5B, TENT5C, TEX30, THEMIS2, TICRR, TIMM21, TMEM204, TMEM237, TMEM243, TMEM260, TMEM273, TOP6BL, TOR4A, TPPP3, TRMT13, TTC6, TUT4, TWNK, UBR7, UNC13A, UNC13B, UNC13D, UNC5C, UNC80, UNC93B1, UNG, UPF3B, UPK3B, UPP1, UQCC2, UQCRFS1, URI1, USP1, USP14, USP25, USP37, USP39, USP53, USP9Y, UTP11, UTP14A, UTP4, UTRN, UTY, VAMP3, VAMP5, VAMP8, VASN, VASP, VAT1, VAV1, VBP1, VCL, VCPKMT, VDAC3, VDR, VEGFC, VEGFD, VEPH1, VGLL3, VIM, VIPR1, VNN2, VPS37B, VPS45, VRK1, VSIG2, VSIG4, VSIR, VTA1, VWF, WARS1, WAS, WASF1, WASF2, WDCP, WDFY4, WDHD1, WDR12, WDR17, WDR35, WDR53, WDR54, WDR62, WDR70, WDR72, WDR75, WDR76, WDR89, WEE1, WFDC1, WFS1, WIF1, WIPF1, WLS, WNK3, WNT2, WRN, WTIP, WWC1, WWC2, WWC3, WWTR1, XAF1, XPO1, XPO5, XPOT, XPR1, XRCC2, XRCC5, XRN2, YAE1, YAP1, YEATS4, YPEL1, YWHAQ, ZBED2, ZBED8L, ZBTB16, ZBTB33, ZBTB35, ZBTB38, ZBTB4, ZBTB41, ZBTB7A, ZC3H12A, ZC3H8, ZCCHC24, ZDHHC11B, ZDHHC13, ZDHHC15, ZDHHC21, ZDHHC22, ZEB1, ZEB2, ZFAND1, ZFP1, ZFP14, ZFP30, ZFP36, ZFP36L1, ZFP36L2, ZFP62, ZFP69B, ZFP82, ZFP90, ZFPM2, ZGRF1, ZHX2, ZIC2, ZIK1, ZKSCAN1, ZKSCAN2, ZMAT4, ZMYM1, ZNF10, ZNF106, ZNF112, ZNF117, ZNF121, ZNF124, ZNF138, ZNF146, ZNF17, ZNF177, ZNF184, ZNF221, ZNF223, ZNF229, ZNF239, ZNF253, ZNF254, ZNF256, ZNF26, ZNF260, ZNF266, ZNF273, ZNF28, ZNF285, ZNF286A, ZNF292, ZNF3, ZNF30, ZNF300, ZNF302, ZNF320, ZNF322, ZNF326, ZNF334, ZNF33B, ZNF345, ZNF347, ZNF366, ZNF367, ZNF382, ZNF385B, ZNF397, ZNF404, ZNF415, ZNF420, ZNF43, ZNF443, ZNF461, ZNF473, ZNF480, ZNF483, ZNF507, ZNF510, ZNF512, ZNF519, ZNF525, ZNF528, ZNF543, ZNF544, ZNF551, ZNF557, ZNF562, ZNF565, ZNF566, ZNF567, ZNF568, ZNF572, ZNF585A, ZNF594, ZNF605, ZNF607, ZNF610, ZNF611, ZNF616, ZNF625, ZNF627, ZNF638, ZNF639, ZNF66, ZNF660, ZNF667, ZNF669, ZNF670, ZNF680, ZNF681, ZNF682, ZNF695, ZNF706, ZNF711, ZNF713, ZNF718, ZNF749, ZNF75A, ZNF761, ZNF766, ZNF770, ZNF776, ZNF780A, ZNF780B, ZNF793, ZNF84, ZNF85, ZNF91, ZNF92, ZNF93, ZNG1B, ZNHIT3, ZRANB3, ZSCAN12, ZSCAN16, ZSCAN9, ZW10, ZWILCH, ZWINT, ZYG11A, ZYX, ZZZ3
